Paper: PMC11176810
Source: Rummagene, which extracts columns of genes from supplementary tables. Genes are given as human symbols even where the study used another organism, and not in the table's order.

Column: fphys-15-1243629.nxml-TABLE_1-Gene
Genes (28): CCS, PDK1, TYR, ATP7B, LIAS, ATP7A, LOXL2, COX11, SLC31A1, ATOX1, COA6, CDKN2A, DBH, SCO2, VEGFA, CP, SCO1, DLAT, COX17, PDE3B, MTF1, GLS, PDHA1, SOD1, DLD, SLC25A3, FDX1, PDHB
